Paper: PMC8938444
Source: Rummagene, which extracts columns of genes from supplementary tables. Genes are given as human symbols even where the study used another organism, and not in the table's order.

Column: 41598_2022_8950_MOESM4_ESM.txt--Identification
Caption: induction and inhibition of ferroptosis were downloaded from the FerrDB database (http://www.zhounan.org/ferrdb/; Supplementary Table **S4**)  Supplementary Information 4
Genes (161): ABCC1 ACO1 ACSF2 ACSL3 ACSL4 ACVR1B AIFM2 AKR1C1 AKR1C2 AKR1C3 ALOX12 ALOX12B ALOX15 ALOX15B ALOX5 ALOXE3 ANO6 ATF3 ATF4 ATG13 ATG16L1 ATG3 ATG4D ATG5 ATG7 ATM ATP5MC3 BACH1 BAP1 BECN1 BID BMAL1 BRD4 CA9 CARS1 CAV1 CBS CD44 CDKN1A CDKN2A CDO1 CHAC1 CHMP5 CHMP6 CISD1 CISD2 CS CYBB DNAJB6 DPP4 DUOX1 DUOX2 EGFR EGLN2 ELAVL1 EMC2 ENPP2 EPAS1 FADS2 FANCD2 FBXW7 FH FLT3 FTH1 FTMT G6PD GABARAPL1 GABARAPL2 GCH1 GCLC GLS2 GOT1 GPX4 HELLS HIF1A HILPDA HMGB1 HMOX1 HRAS HSF1 HSPA5 HSPB1 IDH1 IFNG IREB2 ISCU JUN KEAP1 KRAS LAMP2 LONP1 LPCAT3 LPIN1 MAP1LC3A MAPK1 MAPK14 MAPK3 MAPK8 MAPK9 MIOX MT1G MTDH MTOR MUC1 MYB NCOA4 NF2 NFE2L2 NFS1 NOX1 NOX3 NOX4 NOX5 NQO1 NRAS OTUB1 PANX1 PEBP1 PGD PHKG2 PIK3CA PLIN2 PML PRDX6 PRKAA1 PRKAA2 PROM2 RB1 RPL8 SAT1 SCD SCP2 SESN2 SIRT1 SLC1A5 SLC38A1 SLC3A2 SLC40A1 SLC7A11 SNX4 SOCS1 SQSTM1 SRC STAT3 TF TFR2 TFRC TGFBR1 TLR4 TMBIM4 TNFAIP3 TP53 TP63 ULK1 ULK2 VDAC2 WIPI1 WIPI2 YY1AP1 ZEB1 ZFP36
